Paper: PMC4012541
Source: Rummagene, which extracts columns of genes from supplementary tables. Genes are given as human symbols even where the study used another organism, and not in the table's order.

Column: v1.xml-Table_3-Transcription_Factor
Genes (6): PAX4, NR2F1, PRRX2, FOXQ1, PBX1, NKX2-5
